Gene lists read by software from the paper's tables and supplementary files (Rummagene). Names were converted to human gene symbols, whatever the organism studied; row order is not kept.

Genes (229): AHR AIRE ALX1 ALX4 AR ARID5B ARNT ARNT2 ATF2 ATM BACH1 BACH2 BHLHE41 BPTF BRCA1 CDC5L CDX1 CDX2 CEBPA CEBPD CEBPE CNTN2 CRX CUX1 CUZD1 DBP DDIT3 E2F1 E2F2 E2F4 E2F5 E2F7 EGR1 EGR2 EGR3 EGR4 ELF4 ELK1 ELK3 ELK4 EP300 EPHB1 ERF ERG ESR1 ESRRA ETS1 FKBP4 FLI1 FOS FOSB FOSL1 FOSL2 FOXD1 FOXD3 FOXF2 FOXI1 FOXJ2 FOXL1 FOXO1 FOXO3 FOXO4 FOXP3 FSCN1 GABPA GATA1 GATA2 GATA3 GATA6 GFI1 GFI1B GLI1 GLI3 GTF2A1 GTF2A2 GTF2I HERPUD1 HIC1 HIF1A HLF HMGA2 HNF4A HOXA4 HOXA7 HOXB1 HOXB7 HOXB8 HOXC6 IL10 IL6 IRF1 IRF2 IRF3 IRF4 IRF5 IRF7 IRF8 IRF9 JUN JUNB JUND KCNH6 KLF12 LHX3 MAF MAFB MAFF MAFG MAFK MAX MAZ MEF2A MEIS1 MITF MTF1 MYB MYC MYOD1 NF1 NFE2 NFE2L1 NFE2L3 NFIC NFIL3 NFKB1 NFKB2 NFYA NFYB NKX2-2 NKX3-1 NKX6-1 NKX6-2 NR1H2 NR1H4 NR2F1 NR5A1 NR5A2 NR6A1 NRF1 ONECUT2 OTX1 OTX2 P2RX5 PAX1 PAX2 PAX5 PAX8 PBX1 PBX2 PDX1 PGR PIK3R3 PITX2 PKNOX1 POU2F1 POU2F2 POU3F1 POU3F2 PPARA PPARG PRDM1 PSIP1 PSMD12 PTGDR RAX RB1 RELA REST RREB1 RUNX3 RXRA SETD2 SLC22A1 SLC6A2 SMAD5 SMAD7 SOX10 SOX12 SOX15 SOX18 SOX5 SOX9 SP1 SP2 SP3 SP4 SPI1 SPIB SREBF1 SREBF2 SRF SRPRA SRY STAT1 STAT2 STAT3 STAT4 STAT5A STAT5B STAT6 TAL1 TBP TBX5 TCF3 TEAD2 TFDP1 TFDP2 TGIF1 TLX1 TLX2 TMEM37 TNFRSF1A TOPORS TP53 TRAF4 UBE4A UBE4B USF1 USF2 VDR VSX2 WT1 XBP1 YY1 ZBTB16 ZBTB6 ZBTB7A ZEB1 ZIC2
Column: ADVS-10-2207454-s008.xlsx-TFs-TF
Caption: tracks with distinct trajectories, which were marked from T‐1 to T‐13 (Figure 7A, Table **S6**)  Supporting Table 6  Click here for additional data file

Paper: PMC10238219
